Paper: PMC9865663
Source: Rummagene, which extracts columns of genes from supplementary tables. Genes are given as human symbols even where the study used another organism, and not in the table's order.

Column: ijms-24-01447.nxml--Target
Caption: which provides a remarkable value for potential approaches to regenerating optic nerve in DR (**Table 1**)  Reported DR-related findings of pro-regenerative targets under optic nerve injury modelsPTENSOCS3KLF-4DUSP14GlycopyrrolateTSP-1OsteopontinMMP-9CRHLin28
Genes (6): MMP9, THBS1, DUSP14, SOCS3, CRH, PTEN
